Source: Rummagene, which extracts columns of genes from supplementary tables. Genes are given as human symbols even where the study used another organism, and not in the table's order.

Genes (7): TMEM114, ART3, FOXD3, SRARP, LMO1, FRMPD2, IHH
Column: aging-16-205979-s002.pdf-0-Variable

Paper: PMC11315399
